Source: Rummagene, which extracts columns of genes from supplementary tables. Genes are given as human symbols even where the study used another organism, and not in the table's order.

Genes (13): FTH1, OPA1, TFRC, PTGS2, SLC40A1, FTL, GPX4, SAT1, BACH1, SLC7A11, MFN1, ACSL4, ALOX15
Column: 41419_2020_2384_MOESM1_ESM.docx-3-primers
Caption: HUVECs were transfected with 25 nM siRNA for P5**3**  Supplementary Information

Paper: PMC7070056
